Paper: PMC7370118
Source: Rummagene, which extracts columns of genes from supplementary tables. Genes are given as human symbols even where the study used another organism, and not in the table's order.

Column: ijms-21-04736.nxml--TFs
Caption: binding sites on the activity of acsl6 core promoter, site-directed mutation of recombinant plasmids (**Table 3**)  Primers used for site-directed mutations of transcription factors (TFs) on common carp acsl6 core promoterFOXO1SP1AP1CDX1YY1−453C/EBPαTBPSREBP-1PPARγ:RXRαPPARα:RXRα
Genes (6): CDX1, FOXO1, JUN, SP1, TBP, YY1
